Source: Rummagene, which extracts columns of genes from supplementary tables. Genes are given as human symbols even where the study used another organism, and not in the table's order.

Genes (13): TBX3 CD34 TBP HCN4 MYL2 NR2F2 NPPA MYH11 SCN5A TNNT2 SHOX2 BMP4 NKX2-5
Column: 41467_2024_54337_MOESM1_ESM.pdf-30-RT-qPCR_primers

Genes (326): PTPRD CRYM ESRRG ITGA8 VEGFC SPHKAP NELL1 MAPRE2 FYN ARGLU1 TMEM108 CNTFR DGKB SLC2A13 EGLN3 EFNA5 ST6GALNAC5 PRR16 RRAD ITGA10 TLE1 BMP4 PEAK1 UNC5C TLE4 TPM2 FAT3 MAP4 SPOCK1 ABLIM1 TRABD2B GABRB1 TGFB2 COL6A6 CNTN5 CD47 GARNL3 VPS8 HCN1 COL4A5 MAML2 RETREG1 VCAN KCNIP4 IGSF11 ANXA2 NELL2 DOCK3 LSAMP ARK2C GEM TRPC5 CHDH CNBD1 ACTB HAMP BASP1 PDGFD MYH11 VCL CSMD3 MYO9B TBL1X DPP6 STIM1 CACNA2D3 CADPS2 PRKG2 PLCL1 BCAR3 UNC80 IGF2BP2 CNKSR2 SEMA3C ARHGAP42 SYT9 EPB41L4B ABCC1 DACH2 GNAQ ISL1 JPH1 SHOX2 MYH7B BMP5 SPRED1 BAZ2B APP PELI2 STK38L TNIK MDFIC CNRIP1 FLT1 KANK1 TSC22D1 CCDC85A EPB41 KIF26B CADM2 PIP4K2A POU6F2 CAPN7 LCLAT1 ADAMTS5 CDON TBX18 ATP8B1 NLGN1 TRPM7 CACHD1 AAK1 DAB1 GATA4 SSH2 FKBP5 AR ARPP21 MITF ABCC9 GPR158 PRDM6 TBX3 VPS13A MAGI1 PLCE1 GABRB2 TMTC2 HMGA2 VSNL1 PPFIA2 ATP2B4 EFR3B SOBP LYPD6 DCLK1 PTGER3 SLMAP SRSF7 GNA14 EPB41L3 PRKG1 SHANK2 DGKG RGS6 GRID2 COLGALT2 CLIC5 ARHGEF7 GULP1 FRMPD4 UNC5B CDH11 SRRM2 MCF2L2 SSBP2 FOXP2 LRRTM3 THSD7A INSYN2A MDGA2 SRGAP2 NEGR1 HSD17B12 BMPR1A KCTD16 MSI2 PDE3A SCGB2B2 SYNPO2 PLSCR4 LBH AGTPBP1 ADAMTS19 COBL MYH10 WLS ALDH1A2 NTRK2 GRIK1 PIK3R4 FRMD3 GRIA3 CHN1 LUC7L3 GRM5 CAPN3 PTH1R FLRT2 FRMD4A ID3 SAMD8 THRB CRIM1 SRSF5 KCNJ3 COL4A6 ZNF608 WIPF3 CACNB2 DOK6 PSG4 RORA MAP3K13 ZNF385B R3HDM2 CDH13 TRIQK CSRNP3 CTSC FAM110B RCAN1 FERMT2 GLI3 DOCK9 COL11A1 NLGN4X COLQ KIF16B NECAB1 ST8SIA4 NPTN CADM1 GFRA1 SNRPN PTCHD4 ENOX1 EFTUD2 TRANK1 CDK8 PDE1A CPE CCN1 TBX5 NTN4 EPHB2 EFNB2 SERINC5 PTPRK CACNA1D GNAO1 CTNNA2 MYH6 RMDN2 CD34 MEF2C RBMS3 ROBO1 ADGRG6 TTC28 PRICKLE1 PCDH17 LHFPL2 CALCRL AKT3 WNT5A CLASP2 AFF3 PAK1 SMAD9 BMP2 KYAT1 CYRIA ADAMTS1 PRKCH GRIA4 ELAPOR2 DAPK3 FGF10 DNM3 SESTD1 LIMCH1 SLC8A1 VGLL4 CDH12 NRP1 TENM4 ANKS1A MEIS1 TSPEAR WWOX NOS1AP PRSS23 NT5C2 CARMIL1 TENM1 RUBCNL CHST9 CPNE5 HCN4 CPEB4 MMP16 JAG1 CMYA5 GRAMD1B B3GLCT CA12 ITPRIP RHOBTB1 SLIT2 TENM2 ERC2 SAMD12 EYA1 CPNE4 TOX SETBP1 SPTBN1 NAV3 EMC10 PCDH9 MAN1A1 CGNL1 TRPM3 GPD1L DLGAP1 GRM7 GRB14 SMAD6 HS6ST3 KIF3A FSTL4 BOC MAGI2 OXR1 CNTN4
Column: 41467_2024_54337_MOESM4_ESM.xlsx-Core_SAN-gene

Genes (262): STRIP2 NLGN1 FRMD5 EPB41L4A APBA1 ART3 PHLDB2 TESC DOCK9 RAPGEF5 ADAMTS3 LSAMP PCDH9 NXPH2 PRKCH SAT1 FGF10 PLCE1 EFNA5 SIPA1L1 ABCG2 GRIK1 THSD7A CHDH SMAD9 ELAPOR2 SEMA5B SETBP1 NCOA3 PNISR ADAMTS1 OXR1 CACNA1D ASAP1 VSNL1 RASSF8 PRUNE2 TSPAN5 RGS7BP DCLK1 RPS6KA5 PRKG1 SHANK2 FLNB NELL2 SLC8A1 VPS8 HCN4 PLCXD3 SLC16A10 BASP1 YAP1 NREP DOCK3 COL13A1 SERINC5 EVA1C SMS LRRFIP1 MAST4 SLC1A1 CREB5 ROR1 ROBO1 TRPM7 FSTL1 FREM2 POTEJ CLIC5 FRMD4A CD47 FAM13C ADAMTS12 BRAF ADAMTS5 ADAMTSL3 RGS6 CDH13 PTPN14 SLC16A5 ICA1L DSC2 ATRNL1 SPHKAP SAMD12 VPS13A FNBP1L MARCHF3 NRP1 TLE1 KCTD16 NRG2 KCNJ3 PRR16 EMC10 SLC9C1 ANXA2 ABLIM1 MAPK4 CDIN1 PPP1R3C TRIQK DUSP1 BOC ITGA7 ITGAV LAMA2 NOS1AP POTEI B3GLCT LBH ATP2B4 GABRE WNT5A TENM1 SLCO3A1 KIF26B TENM4 CCN1 ZNF385B CAPN7 BCAR3 MED13L TMT1B DIPK2A GARNL3 UNC5B SYT9 GLIS3 VEGFC SH3KBP1 RNF180 PKNOX2 PDE1A GABRB1 ADCY6 SPPL2A MORF4L1 PRSS23 DCDC1 PLCL1 PLEKHA6 MLF1 HCN1 STIM1 ADGRL3 TMEM131L SLC35D1 FGF9 JAM2 FLRT2 FBXW4 SYNPO2 MB21D2 SLC41A1 ST6GALNAC5 TRPC5 AR CNTN5 ITGA10 KIF16B SSPN BHLHE41 EFNB2 LINC02798 ZHX2 RRAD UGT2B4 RORA IL3RA PTGER3 MITF LDAF1 SLIT2 OSBPL10 AGTPBP1 SLC26A5 ALDH1A2 RBMS3 GRIA3 CNTN4 GNAO1 NEXN CDH11 LUC7L3 ADAMTS7 KIAA0319 CMYA5 GPD1L CLSTN2 AKT3 DACH2 GFRA1 TMEM65 GRB14 APP CRIM1 MAP4 COL11A1 PKP2 C3orf52 MMP23B PLEKHB2 CDHR3 PALS2 RBFOX1 MYH7 LIMCH1 PATJ AOPEP COLQ MTUS1 ZFP36L1 CRACD TULP3 SPTLC3 TNS1 PRKD1 SRSF5 BICD1 GULP1 FAT3 FOXP2 COBL REC114 ATF7IP2 NTRK2 FLT1 MCC CDC14B CCDC85A STEAP2 GADD45B MEF2C MDGA2 TMTC2 IGFBP5 MFHAS1 ADAMTS19 DSC3 PPFIA2 MYH10 SMAD6 MEIS1 MAPRE2 MAN1A1 FGF14 CCSER1 PAQR8 ATP8A1 ZNF608 TCF7L2 SUSD4 ENOX1 VWDE CNBD1 ARGLU1 NFIB KLHL4 TLE4 TBX18 METTL24
Column: 41467_2024_54337_MOESM4_ESM.xlsx-Sinus_Venosus-Sinus_Venosus

Genes (288): COL13A1 ATRNL1 WNT5A OSBPL10 LBH RGS7BP CARMIL1 UNC5B CLIC5 AKT3 APP PRRX1 EMC10 LAMA2 BOC TESC DUSP1 B3GLCT MB21D2 SEMA5B RASSF8 ITGB8 TMEM131L SAT1 ASIC4 TENM4 PDE3A TENM1 PCDH9 THSD7A SLC16A10 PPP1R3C TMEM65 ATP8A1 MED13L FREM2 ASAP1 NLGN1 CADPS MAP4 VSNL1 FAT3 SLC1A3 IL3RA NBEA CRACD RORA NAV2 PLCL1 KIF26B BICD1 AR RSRC1 CDC14B DCLK1 RGS6 GFRA1 CNTN4 ADAMTSL3 ADCY6 FGF14 FLT1 SPTLC3 NOS1AP ADAMTS5 MYH10 TMTC2 KLHL4 LDAF1 PRR16 PDE1A JAM2 STIM1 IQCJ-SCHIP1 VPS8 SLCO3A1 ATP13A3 EPB41L4A ELAPOR2 NREP TSPAN5 FAM13C NCOA3 TULP3 CD47 KIAA0319 SMAD6 PXDNL VPS13A CACNA1D MTUS1 SH3KBP1 TCF4 CCN1 TMT1B ADAMTS12 ZNF385B FGF10 ENOX1 CHDH NELL2 MAN1A1 FSTL1 GABRE APBA1 PTPN14 TGFB2 STEAP2 ATP2B4 FRMD4A MAST4 ADAMTS19 NTRK2 RRAD LCLAT1 CDHR3 MAPK4 PTGER3 PHLDB2 PNISR AOPEP SHOX2 DOK6 CDH2 SPPL2A POTEJ ZHX2 PRKCH PRSS23 MCC PAQR8 RBMS3 BCAR3 TRPM7 SLC41A1 NEXN ARGLU1 ADGRL3 SAMD12 FOS IGFBP5 UGT2B4 HCN1 GRB14 GARNL3 ADAMTS3 JUN LUC7L3 GULP1 RPS6KA5 DACH2 CRIM1 LRRFIP1 KIF16B BRAF FBXW4 ROBO1 PRKD1 FNBP1L COL11A1 EFNB2 GPD1L LSAMP CCSER1 PKP2 TLE1 BHLHE41 TRIQK CCDC85A DOCK3 SLC1A1 REC114 EFNA5 RNF180 TBX18 VWDE TLE4 METTL24 GNAO1 NRP1 PATJ PLEKHA6 FOXP2 TRPC5 PRUNE2 ABLIM1 ST6GALNAC5 ICA1L SIPA1L1 MFHAS1 CAPN7 RAPGEF5 ART3 ANXA2 ADAMTS7 SLC16A5 ZNF608 FGF9 SETBP1 BASP1 CDH11 SEMA3A MORF4L1 SSPN MYH7 PLEKHB2 LRRC4C TNS1 MITF DSC2 MEIS1 DCDC1 FRMD5 FBXW7 GRIK1 TENM3 DIPK2A TCF7L2 SYT9 SYNPO2 FLNB SHANK2 GLIS3 SERPINI1 MAPRE2 MLF1 SLC8A1 ATF7IP2 NFIB SLC26A5 OXR1 GRIA3 CDIN1 CREB5 NRG2 SLC9C1 EGR1 ITGA10 MDGA2 PKNOX2 STRIP2 SMAD9 COBL SRSF5 AGTPBP1 ZFP36L1 CNTN5 POTEI RBFOX1 ITGA7 VEGFC HCN4 NXPH2 KCTD16 ADAMTS1 PLCE1 YAP1 PLCXD3 ALDH1A2 COLQ SMS GADD45B CNBD1 DOCK9 MMP23B MEF2C LIMCH1 FLRT2 DSC3 C3orf52 EVA1C PLXNA4 SLC35D1 ITGAV PRKG1 SUSD4 CDH13 SLIT2 GABRB1 SERINC5 ROR1 SPHKAP ADAMTSL1 CMYA5 ABCG2 PPFIA2 KCNJ3 CLSTN2
Column: 41467_2024_54337_MOESM4_ESM.xlsx-Sinus_Venosus-gene

Genes (286): CMSS1 SNAP91 HMBOX1 ANXA8L1 NEK7 SLC35F1 PTPRG ENAH PDE3A SEMA3A SIPA1L2 ADCY5 COL23A1 THRB EPHA4 ITPR1 ACTC1 SFMBT2 LMOD2 PPP1R14C TSPAN18 GAN PITPNM2 RCAN2 PLEKHA5 EGF DCBLD2 FRMD4B FGD4 NAV2 CTDSPL GLS TBX20 NFIA SH3BGR ATXN1 GALNT2 STOX2 RUNX1T1 FBN2 RAI14 PLEKHG1 ITGA9 EGR1 RYR3 PLAC1 ENTREP1 DAPK2 RAMP1 CRADD CORIN CLTCL1 SLC35F3 COL4A6 EDIL3 FHIP1A SOX6 PROM1 SYNPR FBXO32 HEG1 TECRL CDH2 CALN1 DOK6 SHOX2 MYO16 CASD1 SERPINI1 ATP13A3 C1orf21 EGFR AKAP6 ARHGEF3 SSBP3 DPYD PTN ZCCHC7 JUND ATE1 OTUD7A CHRM2 AFAP1 GJA1 TCF4 FHOD3 TXLNB SGCE BMP2 RSRC1 GSG1L ROBO2 SLC12A2 SH3RF3 PALLD CADPS GJA5 EXT1 GPC4 MAPK8 MAGI2 CSMD1 PITX2 MTCP1 ZDHHC2 CDH10 TRDN FILIP1L CTNND2 HDAC9 CATSPERT FBXW7 COL18A1 ST8SIA1 TANC2 PDE10A CCDC141 TNFRSF21 LCLAT1 GABRB3 AFF1 NXN CNTNAP3B MACROH2A1 SCN5A NCKAP5 RIN2 BRINP3 SGIP1 PODN ITGB8 CARMIL1 RHOQ SLC7A2 INHBA GRK3 STXBP6 ARHGAP31 PDZD2 PKDCC VPS37B SGCD ANOS1 PITPNB SDK1 TENM3 WWTR1 TRPS1 BMP2K TSPAN11 SACK1B FBN1 SLC6A6 AMOTL1 PLEKHA7 RAPGEF4 CDK6 ITPR2 GAREM1 ATP10A XYLT1 MCU EDA STARD13 PDE4DIP MAP1B PRRX1 PDE4D FOSB ST3GAL1 UNC13B GAB3 LAMA4 PLXNA4 ADAMTS17 MICAL3 XKR4 NBEA FAM110B MYOCD PTPN20 DAB2IP FGFR2 PXDNL ENTREP2 ADGRB3 HTRA1 HSPA1A A2M SOX4 BTG1 SYNE1 DLC1 SORBS1 LTBP1 ERBB4 NRXN1 COL27A1 CNTNAP3 PDE4B TMEFF2 RBMS1 VEZT ARHGAP18 ME1 CITED2 JUN ANTXR1 CTTNBP2 ADARB1 SPOCK1 ARHGAP26 HAND2 EPS8 LRRC4C FAM78B FRMPD2 TCF7L1 MPDZ SLC27A6 TMEM163 ADAMTSL1 FAM171A1 CLINT1 FGF12 GRIA1 ASIC4 CTNNA3 CSGALNACT1 JCAD LDLRAD4 SLC1A3 ZFPM2 RASGRP1 HYDIN RAP1GAP2 SLC4A7 SFRP1 TGFB2 ST6GAL2 MAN1C1 PSD3 PLCB4 VWC2 TPP2 PLCB1 ASB18 MGAT5 CNN3 SLC24A3 MYOM2 MAP4K4 GTF2IRD1 SGMS1 NALF1 PRKAG2 PKIA RYBP OSBPL3 NHSL1 GFOD1 ZNRF1 TESK2 OBSCN ABTB2 PRKCE COL4A2 AMPH KIAA1217 SGSM1 MRC2 DLG2 ST6GALNAC3 LGALS3 KCNK1 EPHA3 IRS1 COL4A5 KIFAP3 KCNMB4 ZNF385D ARHGAP24 DGKI KCNQ3 FOS NEK10
Column: 41467_2024_54337_MOESM4_ESM.xlsx-Transition_Zone-Transition_Zone

Genes (287): SNAP91 PLCB4 EGFR GPC4 SLC7A2 LCLAT1 PDE4B RIN2 CARMIL1 MYOCD ATP13A3 ANTXR1 SGCE SGSM1 SLC24A3 SYNE1 GAREM1 ATP10A SPOCK1 CDK6 RCAN2 CALN1 CADPS XKR4 EPS8 FAM110B GLS ADCY5 PODN EPHA4 RBMS1 NRXN1 FHIP1A IRS1 SH3RF3 PKDCC COL4A5 SLC1A3 PITX2 TECRL FGFR2 ITPR1 DLC1 SLC4A7 PLCB1 CNTNAP3B HSPA1A MAP4K4 KCNMB4 SHOX2 GALNT2 MYO16 TGFB2 DCBLD2 AKAP6 ASIC4 GJA5 PROM1 ZNF385D HDAC9 GAN SLC27A6 GRK3 PRKAG2 PDE4D ASB18 A2M CORIN NFIA RYBP ATE1 BMP2 HEG1 SH3BGR EXT1 ROBO2 EDIL3 MGAT5 LGALS3 FILIP1L SGCD VPS37B TSPAN18 PALM2AKAP2 COL23A1 HMBOX1 CCDC141 STARD13 PKIA MYOM2 DPYD CDH2 GAB3 HAND2 AFAP1 JCAD ERBB4 LDLRAD4 RYR3 KCNK1 PPP1R14C SOX6 COL27A1 TMEM163 VWC2 ME1 SCN5A FRMPD2 TNFRSF21 GTF2IRD1 OBSCN ABTB2 CLINT1 INHBA DLG2 ENTREP1 DOK6 RAPGEF4 FGF12 TRPS1 NHSL1 PLEKHG1 NCKAP5 STXBP6 EGF SFMBT2 CTNNA3 FGD4 MICAL3 EDA PRKCE NALF1 PTPN20 MACROH2A1 PALLD COL4A6 COL4A2 NEK7 CHRM2 COL18A1 FAM171A1 PTN CASD1 BMP2K JUN SORBS1 ITGB8 BRINP3 SLC35F3 NBEA PRRX1 ARHGAP18 NAV2 SOX4 TSPAN11 SIPA1L2 CNN3 ARHGEF3 FBN2 VEZT RAI14 ZFPM2 TBX20 HTRA1 LAMA4 TXLNB EPHA3 UNC13B RSRC1 CSGALNACT1 FAM78B PDE4DIP SYNPR TENM3 OSBPL3 CMSS1 ZNRF1 TCF4 TANC2 FBN1 ITGA9 GSG1L MCU FOS AMOTL1 FBXW7 DAB2IP C1orf21 CATSPERT ST3GAL1 SLC6A6 SFRP1 ADGRB3 PLEKHA7 PTPRG ADAMTS17 CNTNAP3 ENAH SEMA3A ARHGAP31 PSD3 ZDHHC2 KCNQ3 ANXA8L1 ZCCHC7 FBXO32 CTDSPL SSBP3 FOSB MAGI2 MPDZ PDE3A SGMS1 XYLT1 THRB CDH10 ST8SIA1 GRIA1 LTBP1 NXN CITED2 ITPR2 CRADD TPP2 ADAMTSL1 TMEFF2 NEK10 FHOD3 ATXN1 PLEKHA5 RASGRP1 STOX2 AMPH LMOD2 PITPNM2 ST6GAL2 SGIP1 PITPNB ACTC1 ARHGAP24 SLC35F1 SACK1B MAPK8 PLAC1 PLXNA4 DAPK2 WWTR1 LRRC4C MAN1C1 ARHGAP26 GFOD1 TCF7L1 KIAA1217 BTG1 OTUD7A CTTNBP2 PDZD2 CTNND2 FRMD4B SERPINI1 GABRB3 MAP1B MTCP1 JUND SDK1 RHOQ RAMP1 TESK2 CSMD1 DGKI PXDNL RUNX1T1 SLC12A2 MRC2 ADARB1 ANOS1 CLTCL1 ST6GALNAC3 TRDN GJA1 PDE10A ENTREP2 EGR1 RAP1GAP2 HYDIN AFF1 KIFAP3
Column: 41467_2024_54337_MOESM4_ESM.xlsx-Transition_Zone-gene

Genes (235): BICC1 TMEM38B CHST11 INTS6L MYBPC3 BMP5 RUSC2 PARM1 B4GALNT3 JAK2 NPPA TBC1D1 ZBTB44 BRD10 NFATC2 CSRP3 MPPED2 MYH6 DHX32 RGS3 NAV1 FMNL2 HTR4 GREB1L MFAP3 ANK2 STK39 NKAIN3 GBE1 USH1C GPHN MYO1D NPAS2 GPAT3 FAM78A RNF217 NPNT NID2 TTN LIFR GOLGA4 PPARGC1A ST3GAL4 PLPP7 DNER MYO18B TBC1D4 INPP4A RILPL1 CHN2 RALGPS2 L3MBTL4 CXXC4 TRAK1 GREB1 NR3C2 ATP11A TPK1 MFN2 MYLK3 POPDC1 WNT5B LARGE1 SUCLG2 PACS1 ALS2 TMEM108 MLLT3 BZW2 SRL IDE SLC6A16 HSF2 PDZRN3 CD36 CYP7B1 ERC1 RNF149 CERS4 PAG1 CMC2 NES PCDH7 CELF2 ANTXR2 ST3GAL6 MID1 ESR2 LMBR1 FRAS1 SMAD3 SH3GL3 PTPRM PPP2R2B DLGAP1 JARID2 PRELID2 ANK3 LHFPL6 ST7 MBP STAT4 EDNRA NEBL HECTD4 BTBD9 EMP2 CAPN3 CNKSR3 TXNIP CLEC2D PIP5K1B TSPAN12 EPHA5 SLC8A3 NOL4L CACNA1C ENPEP COL2A1 CACNA2D1 FN3K PDK1 USP47 MED12L RASSF3 SGCG FAM135A MYOT KAZN SLC12A7 FARP1 NFASC RELN OGDH RAB3IP PPP1R12B MGAT4C EHBP1 LNPK CERT1 ALPK2 CDH12 DGKD SLC4A3 SORD GPRIN3 TMTC1 DSP MTUS2 RGL1 SLC45A2 CRPPA IGSF9 PLD1 HSPB3 GSAP PDE3B GPC5 RASGRP3 NIN KCNH7 LRRC10 IRAK1BP1 PLOD2 CAMK2D ASAH1 POPDC3 CD109 SLC5A1 DIP2B GUCY1A1 FSD2 RYR2 CPED1 LRMDA NMD3 BACE2 EYA3 PPM1K AFF3 HBA2 TRPM3 IL1RAPL1 MYH7B HSPB7 NIBAN1 EXOC6B FNBP4 PCDH15 MYL7 LMO4 NFYC PDGFC ESRRB CYP2J2 COMMD10 CDK14 BMP6 SORCS2 SYNPO SNTA1 ZNF521 TNK2 PDE8B THSD4 CAMK1D INPP4B RBM24 TNNI3 TGFBR3 NEDD4L LRRC39 PRKAA2 VPS53 TRMT9B MYOM1 TSPAN9 UTRN SEMA3C KCTD1 CADM2 AGTR1 CALD1 BCO2 HBG2 TNNT2 NPPB SAMD4A PAM PPM1E COL19A1 ADAMTS8 GALNT18 ESRRA PPFIA4
Column: 41467_2024_54337_MOESM4_ESM.xlsx-Atrial_1-Atrial_1

Genes (292): LNPK LRRC10 CELF2 NKAIN3 EGFR INPP4A ST7 ANK3 CERT1 MFAP3 ESR2 PKDCC NMD3 FRAS1 NEDD4L KCTD1 LIFR AGTR1 DSP L3MBTL4 PITX2 CERS4 GAREM1 EMP2 BMP5 ATXN1 NPPB CAMK2D PPM1K DCBLD2 THSD4 CMC2 ANXA8L1 EHBP1 VPS37B CDH10 PRELID2 MTUS2 TTN PLOD2 FGF12 PLPP7 CHST11 NFASC EYA3 HBA2 DLGAP1 PDZRN3 USH1C SNTA1 COL19A1 MYOT NPPA SLC4A3 PAM CAPN3 GLS PCDH15 CALD1 MICAL3 MLLT3 HECTD4 SYNPO PPP1R12B FARP1 SEMA3C ALPK2 ENPEP EPS8 RAB3IP TNNI3 GUCY1A1 SGIP1 TBC1D1 PIP5K1B CYP2J2 CPED1 HBG2 PTPRM KAZN AFF1 MYH7B PLD1 NES RELN AFF3 SORD PAG1 DNER BRD10 LDLRAD4 LRMDA WNT5B FAM135A SYNE1 RASSF3 RNF149 RGL1 TBC1D4 MYO18B USP47 CACNA1C GREB1L ST3GAL6 CDK6 KCNH7 FBXO32 NR3C2 DHX32 FHOD3 TPP2 EPHA5 MYH6 RASGRP3 IDE PRKAA2 MBP TNK2 JAK2 GALNT18 MYL7 TSPAN12 GPRIN3 EXOC6B CSRP3 GSAP CXXC4 SLC5A1 TMTC1 ENTREP2 DAPK2 DGKI CNKSR3 BCO2 CADM2 IRAK1BP1 GAN BACE2 RNF217 OGDH SRL ARHGAP24 ATP11A SLC8A3 COMMD10 HSPB3 ADAMTS8 RAP1GAP2 NOL4L TRMT9B SYNPR PPM1E GPHN CHRM2 MGAT4C SDK1 MYBPC3 POPDC3 MT-CO1 INTS6L OBSCN IGSF9 PDE3B PDK1 CLEC2D PDE8B NCKAP5 TNNT2 TXNIP MYO1D NFYC MACROH2A1 SOX4 FNBP4 MYLK3 TRAK1 SLC12A7 PARM1 FGFR2 BZW2 IL1RAPL1 ARHGAP26 PPP2R2B NIN LMBR1 FN3K NXN MYOM1 PACS1 MED12L STAT4 SGCG RBM24 ZNF521 GPC5 PDGFC TMEM108 AMOTL1 ZBTB44 HSPB7 NPAS2 BTBD9 CTNND2 CRPPA RILPL1 NIBAN1 BICC1 TSPAN9 ESRRA NAV1 LARGE1 COL2A1 PPARGC1A ANTXR2 RYR2 PPFIA4 RAPGEF4 SORCS2 SMAD3 CAMK1D ST3GAL4 DIP2B UTRN GJA1 GJA5 CD109 SH3GL3 B4GALNT3 TMEM38B CDH12 FAM78A NPNT HTR4 ANK2 GBE1 TPK1 ALS2 CACNA2D1 JARID2 GPAT3 A2M SLC45A2 MID1 CORIN FSD2 HSF2 SAMD4A GREB1 ADGRL3 NID2 EDNRA MFN2 STK39 ABTB2 MPPED2 LMO4 ERC1 LRRC39 SLC6A16 ERBB4 TRPM3 SCN5A CHN2 GOLGA4 INPP4B PLCB4 PCDH7 GTF2IRD1 LHFPL6 CDK14 CD36 FAM78B ESRRB CYP7B1 RUSC2 PDE4D DGKD VPS53 BMP6 LTBP1 ASAH1 RALGPS2 TGFBR3 SFRP1 FMNL2 NEBL GALNT2 RGS3 NFATC2 POPDC1 PLCB1 SUCLG2
Column: 41467_2024_54337_MOESM4_ESM.xlsx-Atrial_1-gene

Genes (160): TGFBR2 ANKDD1B PARP8 GABRB2 WEE1 ADGRD1 GLRB GPR22 SYNDIG1 TENT5A TNS3 PLXNC1 TACC2 WWC2 ANGPT1 CUL4A SEMA5A SYT2 ADAM23 FHIT CNOT11 TET2 NR2F2 PGM5 CDC42EP3 DGKH CACUL1 DECR1 TMEM71 ZDHHC14 SLC5A12 FOXO1 ANKRD18A DCP1B MYO1E WNK1 BNIP3 MAML3 TSC22D2 SAMD5 DOCK4 PLS3 CYFIP2 UNC5D SLC2A12 CASQ2 ARL15 GUCY1A2 LIN9 TNFRSF19 HOMER1 MPP3 ADAMTS6 MLIP DCUN1D2 SMYD2 LPAR3 MBTPS1 ADGRL2 BMP7 PHACTR1 KCNQ5 RANBP17 NTM CDS1 SP100 ZSWIM5 OCLN COG5 CPNE4 PALM2AKAP2 LIN7A PRDM5 DNAH14 VWA8 RBPMS PRICKLE1 LRRN2 CACNA2D3 SLC6A1 IGFBP7 ANKH FHL2 RBM20 UST SH3D19 RADIL LRRC49 AGL SLIT3 ANGEL1 COL9A1 NMNAT2 TANC1 RABGAP1L CECR2 NCALD RASAL2 AMZ1 EPHA7 PPA2 AGBL4 RETREG1 KCNH2 TSPAN2 CEP83 GRK5 MACROD2 BCAP29 NAIP DACH1 HIF1A ULK4 ARMH4 HHAT ROR2 PTPRK NRG3 ILDR2 HECW2 LGR4 ANKRD1 PTPRJ ARHGAP10 PLXNA2 DST GCNT2 NIPAL2 AKAP13 NR3C1 CWC27 ARHGAP44 HSPG2 HIVEP3 FRMD3 LPP DCAF6 DAB1 EXOG OTOGL POF1B LRRFIP2 GNAL VIPR2 EYA2 VSTM2L ADIPOR2 CNTN3 GAS2 NRAP ALCAM BCHE DIAPH3 WDFY3 LPGAT1 CCN4 TRPC4 KIF13A TNIK FILIP1
Column: 41467_2024_54337_MOESM4_ESM.xlsx-Atrial_2-Atrial_2

Genes (253): ADAMTS6 SYT2 ANK3 PDE8B CYP2J2 DCUN1D2 HHAT GPR22 FSD2 NFASC FOXO1 ADAM23 ARL15 PTPRM PARP8 TMEM71 ZNF521 NMNAT2 ANGEL1 BCHE LIN9 FHIT EYA2 SH3D19 WDFY3 SMYD2 ADGRD1 CERT1 NPPA MYL7 FILIP1 NAIP PPA2 PLS3 ZDHHC14 CDC42EP3 LPAR3 BCAP29 MYLK3 FHL2 NAV1 NIPAL2 NTM TSPAN2 AMZ1 GUCY1A2 POF1B PTPRK PRDM5 SEMA5A RABGAP1L RBPMS LPGAT1 MTUS2 OCLN HIVEP3 ANKRD1 SYNDIG1 GABRB2 RAMP1 CEP83 SLC6A1 CCN4 ALPK2 ROR1 HSPG2 NR3C1 FRMD3 KIF26B PAM CAMK2D VIPR2 MID1 L3MBTL4 CD109 COL19A1 WEE1 TGFBR2 TBX20 TET2 CLEC2D TMEM163 GNAL XKR4 HMBOX1 HECW2 CORIN CNTN3 ADIPOR2 LRRC49 CYFIP2 PIP5K1B PLXNA2 RELN CAMK1D TGFBR3 SH3GL3 ZSWIM5 CACNA2D3 RADIL GRK5 PDGFC PDE4D TENT5A RASGRP3 GAS2 TNFRSF19 DCAF6 IRS1 DGKH COG5 STXBP6 MLIP NCKAP5 ARHGAP44 NALF1 BMP5 PLEKHA7 UST CDH10 CNOT11 TRPC4 UNC5D DAB1 TECRL ROR2 ALCAM TACC2 CECR2 CPNE4 ANGPT1 OTOGL SLC5A12 ERBB4 ANKRD18A CD36 PRKAG2 NEDD4L WNK1 MACROD2 IL1RAPL1 ZNF385B WWC2 NRAP GSG1L TMTC1 MICAL3 EDA KCNH7 RBM24 SLIT3 DECR1 POPDC3 KCNH2 ARHGAP10 CACUL1 SP100 EDNRA PPP2R2B DLG2 TNIK AGL ANKH PHACTR1 ADGRL2 LRRN2 RANBP17 SAMD5 ILDR2 NR2F2 NCALD GLRB NPAS2 DOCK4 PGM5 LIN7A SLC45A2 DCP1B PLXNC1 LGR4 SFMBT2 PTPRJ DST CLIC5 ULK4 GCNT2 RETREG1 RBM20 SLC2A12 IGFBP7 LPP WNT5B CDS1 PALM2AKAP2 EMP2 ANKDD1B TSC22D2 CWC27 CACNA1C EPHA7 NRG3 EXOG DGKI NXPH2 STAT4 MAPK4 KCNQ5 LRRFIP2 HIF1A GPRIN3 PPP1R12B ATP11A DACH1 SDK1 MAML3 NPNT THSD4 RASAL2 GALNT13 PRICKLE1 MPP3 TNS3 VWA8 MGAT4C POPDC1 PARM1 SLC5A1 DNAH14 DIAPH3 EPHA4 BMP7 MBTPS1 MYO1E COL9A1 BNIP3 HOMER1 ARMH4 BRINP3 ADAMTS12 TANC1 VSTM2L SCN5A GABRB3 FGF12 AKAP13 KIF13A SAMD4A AGBL4 GREB1L CUL4A RGL1 CASQ2 PXDNL
Column: 41467_2024_54337_MOESM4_ESM.xlsx-Atrial_2-gene

Genes (212): CHCHD10 FSTL4 CKM COXFA4 RPS23 MAMDC2 PRKAR2B OOEP TNNC1 RTN4RL1 ELOB EEF2 MZT2B YBX1 NDUFA1 GALNT17 PPM1L PKM DHFR HSPB1 CALR RPL37A UBB GNAS RPL32 UQCRQ ATP5F1A RPS29 COX6B1 TUBA1B TBC1D19 RPL3 RPLP0 HSP90AA1 COX6C ATP5F1D HSBP1 BACH2 BAIAP2L1 MYL6 PRDX1 GAPDH RPS16 COX7C UBC SNU13 CD63 TPT1 EDF1 HSPA5 RPS18 EID1 TXNRD1 UQCRB EEF1A1 FABP3 RPS11 PEBP1 RPS4X RPL24 RPS13 SCN3A PDE1C FREM1 SLC25A6 RPL27A CYCS NDUFB2 RPL4 DISC1 RPS15 RPS15A PPDPF RPL7A COX7B SELENOW RPL18 ALDOA RPL38 RPL23A RPS8 RPL35 RPS25 DKK3 HAMP RPS19 RPL37 COX5B PYGB RPL30 UQCR10 RPL10 RPS24 EEF1A2 RPS2 RPL36 MYL9 ENOX2 ATP5MG RPL15 RALGAPA2 RPS3 RPL7 VPS13C RPLP1 CFL1 FLNC PRSS35 RPL6 EEF1D SOCS6 RAP2A LDHB UBA52 CDH4 EPB41L3 ELL2 SRP14 ATP5PF MEGF11 RPL14 MRPL41 CRIP2 B2M DES GPX3 SLC25A3 CACNA2D2 NDUFB10 NDUFS5 RPSA TLL2 CAV1 EIF1B TAGLN RPL41 ADPRHL1 TPM1 MDH2 GNG5 SMPX RPL28 RPL21 NKX2-5 RPS20 RACK1 RPL34 RPL13 RPL10A LDLRAD3 COX7A1 PRDX6 PAPOLA ATP5MC1 RPS12 TMSB10 GAB2 TNNI1 RPL5 MYL4 MAGI1 COX4I1 RPL13A RPL23 RPL19 RPLP2 PTMA PPIA ATP5ME VASH1 PGAM2 FTH1 COX6A2 RPL29 RPS27A OST4 ATP5F1E RPS6 NACA RPL11 SERF2 APOO TCAP HSP90AB1 ADARB2 RPL8 LRIG1 TPI1 NTN4 PPP2R1A CRYAB FAU LGALS1 ZNF536 TGM2 WNK2 NDUFS6 DSTN ATP5F1B ATP5MC3 RPS9 RPS14 RPS7 TUBB UQCRH RPS5 RPL35A NDUFB7 SLC25A4 MB ATP5MC2 ATP1A1
Column: 41467_2024_54337_MOESM4_ESM.xlsx-Atrial_3-Atrial_3

Genes (326): OOEP RPL10 COX7B EMP2 RPL19 FLNC ROR1 RPSA RPL37 MAMDC2 PPP2R2B BACH2 OTOGL NPPA ATP5ME GAB2 RPL23A RPL7 PRSS35 RPS23 MZT2B PYGB PTMA PHACTR1 PRKAG2 SLC27A6 ADCY5 TNNT2 ATP5MC2 NDUFS5 RPL11 CHCHD10 UQCR10 RPL15 FSTL4 EEF2 RPL3 TPI1 NDUFS6 COX6C NEBL RPL21 PPP1R12B COX6B1 TRPM3 RPS24 RACK1 RPS29 GNG5 SMPX CSMD1 ADAMTS12 ELOB MT-CO3 EEF1A2 SRP14 ATP1A1 TNS3 HTR4 ATP5MC3 PRDX6 MRPL41 PRDX1 NTN4 MPP3 ATP5MC1 ADAMTSL1 EPHA4 MAN1A1 IGFBP5 COL9A1 TPM1 RPS9 SEMA5A RPL6 PPP2R1A COL19A1 PRKAR2B ATP5F1A HSPB7 GALNT17 NACA GAPDH TPT1 MEGF11 EDA L3MBTL4 RPS13 CKM GNAS PDE8B RPL8 DHFR RPS11 UQCRB MT-CO1 PPDPF RPL18 SHOX2 UBA52 ULK4 RETREG1 MT-ND4 MYL6 NDUFB7 ATP5F1E SERF2 CALR YBX1 RPS27A FHL2 ST8SIA1 CD63 LRRFIP2 RPL28 CSRP3 RPS6 RPL4 RPS16 ADARB2 MYL9 MT-ND3 FTH1 ADPRHL1 RPS20 PTPRK FABP3 PPM1L PAM EPHA7 BAIAP2L1 TNFRSF19 ATP11A LRRFIP1 RPL24 BMP2 PLEKHA7 NALF1 NDUFA1 EPB41L3 LDHB CDH10 NPNT ENOX2 MYLK3 HSPB1 RASAL2 CCN4 HSP90AB1 PDE1C COX7A1 CRYAB COX6A2 FOXO1 TCAP EEF1D SLCO3A1 CAV1 RPS25 TNNC1 VSTM2L RPL35 RPL23 RPL10A CDH4 SH3GL3 TXNRD1 MDH2 FAU DSP SCN5A HAMP NDUFB2 RPL34 HBG2 KIF26B MID1 RALGAPA2 TBC1D19 CACNA1C PPIA RPL13 THSD4 TGFBR2 MYH6 TACC2 DSTN RPL13A NR3C1 PLCL1 STARD13 EID1 RPL37A PEBP1 LGALS1 RPS15 VPS13C RPS4X NLGN1 RPL29 ARHGAP10 LDLRAD3 RPL35A TAGLN SOCS6 SNU13 CYP2J2 CASQ2 TUBB MB TLL2 HSPA5 MT-CYB RPS2 DES UBC RPS18 B2M PRICKLE1 RPL32 GPX3 FLNB CACNA2D3 ATP5PF EEF1A1 EIF1B PLXNA2 PRDM5 UQCRQ UBB NTM CLIC5 HSP90AA1 RPL36 TUBA1B RPS14 MT-ATP6 PKM RPS7 RPS15A CYCS OST4 SYNDIG1 CFL1 NMNAT2 RPLP0 ELL2 ITGA9 PXDNL ZNF536 GPRIN3 SDK1 DISC1 PLXNC1 PGAM2 PAPOLA MYL4 LRIG1 HBA2 DKK3 RPS12 CACNA2D2 RPLP1 COX4I1 SLC25A4 RPS19 RPS5 RAP2A GRK5 EDF1 VASH1 HSBP1 RPL30 SLC25A6 NKX2-5 ADIPOR2 RABGAP1L APOO PARM1 TNNI1 MYL7 NDUFB10 ZDHHC14 TGM2 SLC1A3 ATP5F1D ATP5MG RPL14 TMSB10 COX7C RPS8 MAGI1 CAMK1D ALDOA POF1B ADGRD1 WNK2 MT-ND1 PGM5 RPL41 SLC5A12 CEP83 UQCRH SLC25A3 TNNI3 RPL38 FREM1 SCN3A COXFA4 RPL27A RPS3 TECRL MAPK4 RTN4RL1 HECW2 RPL7A COX5B RELN NCKAP5 MT-CO2 HIVEP3 ATP5F1B RPLP2 RPL5 CRIP2 SELENOW
Column: 41467_2024_54337_MOESM4_ESM.xlsx-Atrial_3-gene

Genes (299): NRK TRAF5 NGF OLFML2B EMILIN2 MEIS2 ABCA9 C7 UBE2S IGFBP4 SVEP1 SORCS3 KLHL13 AHNAK EBF2 ARHGAP15 AP3B1 KCNB2 LRRC3B NAALADL2 CD44 ASPN MEST BNC2 COL6A2 RRBP1 SASH1 CFH ABCA10 TASOR2 PUM3 MYNN BCAT1 PDGFRB SLC25A43 KIRREL1 PRDM16 JDP2 TMEM45A SGK1 MON2 PIK3R1 RNF121 HMGB2 LMNA ZNF423 PTGIR ELN KDM5B NCAM2 CYP27C1 ANKRD50 ARID5B ANXA1 RSBN1 DLK1 VIM DCN PAPPA ASIC2 NHS PELI1 COL3A1 IRF2BPL GLI2 SNCAIP WDR43 GPCPD1 ZFHX4 TBC1D8B DPYSL3 COL1A2 SEMA6A ENSA WDR35 PLAC9 COL5A2 FBLN1 CDH20 SHLD2 SORCS1 PTTG1 DLGAP4 POSTN SYNCRIP SMOC2 SERPINE2 PTGIS SLC9A9 APBB2 NCOA7 HMCN2 PMM2 SH3PXD2B MARCKS IER2 SEC24D FAP RIPOR2 ADAM12 HEY2 ZFP36L2 H2BC6 CLMP LMCD1 NOX4 EBF3 MEOX2 LUZP2 GFPT1 NOTCH3 GAS7 CFAP299 SLC39A11 LRP1 KLF3 SULF1 CYBRD1 TIAM1 HOXB3 DOCK11 IGF1 KLF6 DOK5 RGS17 PTPRT CKS2 PLAGL1 STMN1 SFRP2 RCBTB2 MYOF APOE TUBB4B CUX2 BGN BIN1 SKIL GPC6 FBLN2 OGN KCNAB1 TOP2A PTPRZ1 PAPSS2 MATN2 FGD5 SPARCL1 SNAP25 KPNA2 PRICKLE2 TPST1 ZSWIM6 RARS2 SRGAP3 FZD4 RASA2 FAM171B ASTN1 COL6A3 SLC26A7 EBF1 ARHGAP20 SHISA6 TWIST2 H2BC3 CCDC102B QTMAN SP3 TMEM26 RNF152 TSHZ3 CREB3L1 TRIO RFTN1 IGF2 COL21A1 DOCK10 LDB2 CALU SMC5 H2AC6 LRFN5 COPA NFIX CENPE MYL2 STAC ECM2 CACNB4 COL14A1 FGFR1 PCOLCE SH3RF1 ADD1 MYL3 DPY19L3 GBF1 COLEC12 THBS2 GPC3 TMF1 FNDC1 CPQ FN1 SF3B1 IKBIP KHDRBS3 NHSL2 ASAP2 SPARC PAMR1 DCC ASPM HYCC1 HMCN1 TCF12 RIN3 MN1 CAMK4 LGR5 PID1 TFPI OLFM2 KCNT2 TMED3 ARHGAP21 CCNB1 LRIG3 TIMP1 PYGO1 SEMA3D MMP2 BCL2 LUM RAB8B COL1A1 TRERF1 IL4R LTBP4 ITGA1 FNDC3B PTCH2 GRID1 ELMO1 ABI3BP BMP1 EMP1 MGP RAB1A TPX2 TBC1D12 CNTN1 MEX3A TSHZ2 OAF FAM114A1 PLA2G5 PPP3CA NCOA1 COL24A1 IRAK3 DNM1 EPB41L2 NTRK3 IGDCC4 CELF1 LPAR1 HAS2 KCNE4 DAAM2 SERPINF1 PLXDC2 MECOM ZEB2 LRRC17 RHOJ ECHDC1 LPCAT2 NTNG1 ABCA8 KLHL29 MAP2 SNTB1 ADAMTS2 LAMB1 KLF7 KCNIP1 CENPF RFTN2 ALDH1L2 USP3 SPON1 PIEZO2 SEC31A ABCA6 ACBD3 COL12A1 COL5A1
Column: 41467_2024_54337_MOESM4_ESM.xlsx-Proliferating_cluster_1-Proliferating_Cluster_1

Genes (368): NOX4 TBC1D12 VIM H2AC6 ELN AP3B1 ANXA1 EYA2 MMP2 OLFML2B KLHL13 DLK1 ELMO1 MON2 PUM3 CDH20 TRAF5 PLAC9 CUX2 DAAM2 MEOX2 MGAT4C MEST SPARC CCNB1 ABCC9 FBLN2 COLEC12 BMP1 TPX2 RIPOR2 PRICKLE2 LDB2 GLI2 LUM NCOA1 PCDH7 TWIST2 SERPINE2 BICC1 RNF121 EMILIN2 COL3A1 ENSA SEC24D NOTCH3 MEIS2 TCF12 TSHZ3 IL4R ARHGAP6 PYGO1 UBE2S STAC HEY2 GUCY1A1 CYP27C1 PMM2 COL6A6 CPED1 MB21D2 GRID1 SHISA6 ASPM KCNAB1 RAB8B MYL3 MAP2 FNDC1 KLF7 ABCA6 ECM2 MARCKS BGN MYOF ITGA8 BCL2 GPCPD1 NTNG1 NFIB APOE ABI3BP PID1 JDP2 ARID5B SF3B1 ASTN1 MN1 CYBRD1 FAP RNF152 MEX3A IRAK3 IGFBP4 RSBN1 LGR5 SLC9A9 PTPRZ1 CDIN1 AHNAK RBMS3 RIN3 GPC3 ABCA8 OGN CENPF CACHD1 CFH CPQ TOP2A SNCAIP GALNT17 KLHL29 CFAP299 LRP1 PLA2G5 H2BC3 NAV3 IGFBP7 ACBD3 IGF1 KCNQ5 PAMR1 KHDRBS3 PDGFRB TMEM45A TIMP1 APBB2 HAS2 JUND ADAMTS2 PTCH2 GAS7 SHLD2 ASIC2 TSHZ2 HMCN1 RGS17 ZFP36L2 PCOLCE NRK C7 ZSWIM6 ITPR1 ADGRB3 MMP16 GBF1 CPE ALCAM QTMAN CELF1 NHSL2 SLC25A43 CLMP VCAN SORCS1 COL5A1 ZNF385D ITGA1 COL6A3 SGK1 KCNB2 MYNN TPST1 GNA14 NTRK3 KDM5B DPYSL3 KPNA2 GAB2 TMEM26 DNM3 POSTN KCNIP1 LPAR1 MAPK10 SNAP25 STMN1 GRM7 THBS2 SEMA6A LTBP4 FLRT2 ADD1 USP3 MATN2 DCC SVEP1 ENPEP CALU EBF1 MECOM LPCAT2 GRID2 TMED3 RAB1A CREB5 RFTN2 PPP3CA TMF1 COPA SLC26A7 GLI3 UST ALDH1L2 KCNMB4 LRRC17 COL5A2 PDE10A COL12A1 TLE4 ANTXR1 NCALD KLF6 DCLK1 HMGB2 TBC1D8B LHFPL2 SH3PXD2B KLF3 DOK5 ZNF423 COL1A1 LMNA SPON1 RASA2 GPC6 ABCA9 SKIL COL24A1 SMOC2 FGD5 TASOR2 SMC5 COL21A1 NAALADL2 FZD4 ZFHX4 BOC SH3RF1 WDR43 SORCS3 IKBIP KCNT2 SPARCL1 ADAM12 KCNE4 HYCC1 PAPSS2 LRFN5 COLGALT2 DLGAP4 ARHGAP21 ANKRD50 DOCK10 ASAP2 LRIG3 PRRX1 SAMD5 PTPRT SNTB1 NHS PTGIR PELI1 TFPI RARS2 COL14A1 SULF1 SFRP2 MRC2 TIAM1 NCAM2 AKAP12 UNC5C CENPE DPY19L3 PRSS23 SRGAP3 GFPT1 NFIX PLXDC2 CKS2 ECHDC1 CD44 TRERF1 EBF3 FN1 CNTFR RRBP1 IGF2 TRIO ABCA10 IRF2BPL FMNL2 NAV1 ZFPM2 COL6A2 PTGIS DNM1 ARHGAP20 PLAGL1 TENT5A FBLN1 MYL2 KIRREL1 LUZP2 SERPINF1 SETBP1 ANKS1B COL1A2 EBF2 LMCD1 NTRK2 MDK RHOJ FAM171B EMP1 FGFR1 PHLDB2 SEC31A WDR35 OLFM2 ASPN SLC39A11 PDGFD NGF CGNL1 IGDCC4 FNDC3B SP3 PAPPA LAMB1 CAMK4 LRRC3B PIEZO2 MGP PTTG1 TUBB4B BIN1 HOXB3 HMCN2 FAM114A1 CCDC102B EPHB2 OAF ZEB2 CACNB4 DCN CREB3L1 SASH1 PIK3R1 COL27A1 CHSY3 PRDM16 BCAT1 BNC2 RFTN1 SEMA3D EPB41L2 NCOA7 SYNCRIP RCBTB2 ARHGAP15 CRIM1 FBN1 DOCK11 CNTN1 IER2
Column: 41467_2024_54337_MOESM4_ESM.xlsx-Proliferating_cluster_1-gene

Genes (785): CEP72 GJC1 TACC3 ZNF680 RAD54B ATAD5 IQGAP1 CKAP5 ABHD3 TOPBP1 EXOSC9 LMNB2 ILF3 RANBP9 SENP1 TNFAIP8 IFT25 NUP85 NCAPH LRR1 PILRB GSTCD STARD4 RAD54L GKAP1 PASK DSN1 EIF2S3 TADA2A XRCC3 L2HGDH TPM4 LRRC20 PDS5A PNKP MYBL2 DTYMK SDC2 GINS4 RAD51B WDR76 BRIP1 CDCA8 NUF2 NT5M KIF22 CHEK2 FAF1 NCAPG RAB27A DBF4 DIAPH1 BRCA2 CCDC15 DYM DTL EML5 RNASEH2B CFAP221 C2CD3 ANP32B RCC1 XRCC4 HNRNPUL1 TTPA CDK2 GINS2 BORA KIF2C UGGT2 FGF2 MYO19 INTS12 PKMYT1 DCLRE1C POC1A MIS18BP1 ZNF107 E2F7 GART G2E3 SNTB2 ALMS1 GPSM2 BRI3BP COMMD4 MYEF2 RTTN REXO5 IPMK ZDHHC15 TOP3A INCENP GAS2L3 PLK4 NNT KATNAL1 CRLF3 KMT5A AFF2 NASP UNG WDHD1 RECQL SLF2 CIP2A CGGBP1 XKR5 MNS1 SKA3 OTUD3 MPHOSPH9 HLCS ORC1 GUSB HACE1 C2orf69 OLA1 CCDC138 ERLIN1 NUP160 FBXO5 FANCI DEPDC1 RFX2 CENPU CSTF3 YEATS2 KLHL22 SPC24 KHDC1 MCM10 PSIP1 UBE2C LSM8 KIF24 TXNDC16 MCM4 SSX2IP DOT1L USP37 GALNT16 CDC45 CASP2 NCAM1 POLD1 RGS12 KIF18A CTNNAL1 REV1 NEMP1 DNMT1 C1orf159 MIPEP CLCN5 PARPBP TAF5 CTDSPL2 PGP PKN3 GTSE1 SVIP EXO1 ESPL1 B4GALT6 ACYP1 YPEL1 ATP11C NUP62CL DMXL2 CDCA4 LIN52 HACD3 MAST2 CEP97 ZNF738 RAVER2 SFI1 KLHL5 CPAP FANCB MFGE8 KIF20B POLH AGPAT5 PDE8A PBX3 PMS1 PTPDC1 RNF138 TIMM9 SYNJ2 FBXL5 KCNMB3 PRKDC GLYATL2 RECQL4 JADE3 MTBP HES4 PAWR TTLL7 MAT2A ANKRD36 FOXM1 TCF19 CEP43 MTCL2 C2CD5 SMC2 ZNF346 FAM81A SCMH1 HROB KIF18B CNTLN EEPD1 ARL13B CRYBG3 ZNF850 LIG1 NUP107 TJP2 GRM8 SKP2 NUP155 USP12 CCDC150 TFDP1 USP48 DEPDC1B KLHL42 SPDL1 RNF157 CCP110 ARHGAP33 ZNF257 CENPH CDCA7 TTK R3HDM1 DERA BUB1B E2F3 ZNF90 PRIM1 SYT10 MCUB ACAD9 OIP5 CCNF UPF3B KLHL27 TRAIP RDX HAUS1 BARD1 C3orf70 SCAPER SCLT1 ORC6 MMD KIAA0586 CEP152 DSCC1 CDK5RAP2 RFC1 MCM6 CDC25C PARP2 CASP8AP2 NUCB2 CEP44 CLBA1 BCOR ANP32E HYLS1 POLA1 CCDC34 CCDC77 ZWINT H2AZ1 DONSON FBLN7 SYNE2 CHTF18 SH3GL2 ZNF83 ZBTB7C FAM161A CENPL DDAH1 FANCD2 CKAP2L ARHGEF26 RRM1 RBL1 TTC13 NDUFAF6 MTHFD1L SGO2 NFIC GMPS TRNAU1AP SMC4 ARHGEF28 PRKD3 SUGP2 E2F1 PHF19 ZNF430 SPC25 LPIN2 TUBGCP3 HMGXB4 ATAD3A CEP63 DNA2 KNSTRN CTPS1 LAMA3 KIF23 ST3GAL3 DHX9 STAG1 APAF1 SEPTIN10 WDR62 SLC25A25 ZWILCH KPNB1 MSH6 TEX30 CEP192 TPGS2 CENPP SLC7A1 PTGES3 CCDC18 RPA1 ANKRD36B STIL DLGAP5 SHMT1 CPSF3 RBBP8 POLD3 VOPP1 TACC1 CAMK2G TMEM44 POGLUT3 KDM2B CEP295 SPAG1 SLC25A40 DCLK2 CDKAL1 IL17RB DIO2 PHTF1 PRKCA UHRF1 EBF4 MTF2 ADAM22 RELL1 RBBP7 FANCD2OS MACROD1 ELF2 IPO9 RAD18 DNAJC1 ZNF789 SFXN2 METTL4 TMPO NUDT21 FAM184A CENPM PTBP1 BRCA1 MTHFD1 DGCR8 RFC5 STK17B S100PBP POLE CWF19L1 MYO3A SMC3 NPAT AGAP1 VRK1 CCDC88A HLTF CEP78 SIVA1 TUBGCP5 RBM15 TYMS MYO5C HDGFL3 NUP205 KIF2A BIRC5 NDC80 RAD51AP1 KIF4A RFC2 CDC42BPA SLFN13 QSER1 CNOT9 MCM8 NUSAP1 CFAP91 LIN54 LIMK2 ABCA5 KIF14 NSUN7 SAXO6 SRGAP2B UBE2T CBX5 EXOSC8 ZRANB3 SYCP2 TMEM237 USP1 DNAJC9 SASS6 GINS1 E2F8 FIRRM SMC1A FDPS PHF10 KNTC1 TTC7A TRPC3 RBM14-RBM4 PRR11 ATG16L2 NUP214 TBC1D15 HJURP CDKN3 RFC4 CENPQ GMNN ZNF718 GSR SKA1 AGO2 FMNL3 TROAP ZNF736 BTG3 C21orf58 LMNB1 TK1 SMG9 RNF144A CDCA3 DUT XRCC2 CNOT6L PRIM2 XYLB TRAF3 TSEN54 KIAA1328 NHLRC3 CCNE2 MYH9 NEMP2 SMPD4 C5orf34 PCBP3 RFWD3 DHX15 PHTF2 CDCA2 TAF15 UBR7 EED CLSPN SGO1 TRIM37 RFC3 CDC6 TIMELESS CCHCR1 RTKN2 RCCD1 NCAPD2 CCDC14 INPP5F NUP210 HPRT1 ERI1 RNGTT SPIDR CEP55 CHEK1 JADE1 ZNRF2 PHF6 AURKB KIF15 MLH1 MND1 INTS7 IPO5 IMMT DHRS4L2 TRIM24 ODF2 NUP54 CEP162 MXD3 OXCT1 TONSL TOP6BL AFG2A SUZ12 MAP3K3 RPP30 CBX1 SRSF10 FANCC SYNJ1 ACOT7 TMEM116 BDH1 TDP1 CENPN HNRNPF SLC3A2 CSE1L SCN8A CEP57L1 ELOVL6 CNOT10 PRIMPOL ZNF724 TTLL5 YEATS4 EVL MASTL KNL1 ESCO2 FANCL ADCY3 PBK SCML2 LRP11 VKORC1L1 MSH2 ARHGAP11A PLSCR1 ZNF85 WAPL FANCA TICRR PHIP ZW10 OMD DDB2 CENPK GEN1 NCAPG2 MMS22L NOSTRIN SLC35G1 PPIH RCC2 TRIM13 ECT2 SAE1 TUBB6 RMI1 IFT122 ZNF66 IHO1 PKD2 XRCC5 EML6 HMMR SIN3A TCERG1 HERC2 ZNF730 PHF7 NCAPD3 TPM3 MIB1 ALDH7A1 CDKN2C MED14 XNDC1N AURKA FAM111A ARL6IP6 KBTBD2 ZNF732 STOX1 ZNF180 SLC71A2 ZDHHC13 PPM1D RRM2 CBFB BLM NUCKS1 CEP85 MELK FUT8 LRRC1 NUP88 HMGN1 CEP135 HAT1 CENPO NFATC2IP ELP6 EVC2 LCORL TRA2B LRRC58 SLF1 C18orf54 CEP57 FBXO43 UHRF2 SHCBP1 TENT4A PTPN3 RANGAP1 POLA2 USP49 NUP188 PLEKHH2 ZNF43 XPO1 ZNF714 APOLD1 RPA2 TMEM161B MGME1 CIT SMCHD1 RAPH1 NSMCE4A OVOL2 DZIP1L GLO1 RAB23 LMF2 USP31 MBNL3 HAUS8 HNRNPD DARS2 CENPC SFMBT1 EZH2 ZNF704 SRPK1 HADH ACTL6A PKP4 FAM111B CHAF1A TTF2 CCDC82 CHD1L PGCKA1 LRRCC1 SUPT16H HUNK PBX4 CEP112 FADS2 FANCM NDC1 GGH ZNF519 IQGAP3 PHACTR4 SRSF2 LRRC8B PAXIP1 CCNA2 ABHD12 CDK1 MCM5 SCD5 NT5C3A HELLS E2F2 BAZ1B TMEM106C DDX11 HAUS2 NAP1L1 TBCD SLC16A4 RAD51 ANKRD36C CENPI NDE1 DEK POLQ KBTBD12 MCM3 RNF220 CDCA5 PCNT RIF1 RHEB P2RY14 HAUS5 CHAF1B NEDD4 ACTN1 SPSB4 PDE7A ATP1B3 ULK2 NSD2 ST8SIA2 SLBP TMEM107 NEIL3 ZNF726 HSPA4L CBX3 NEDD1 GPD2 TBC1D31 SLC20A1 MYBL1 THOP1 ACAP3 KIFC1 ELOVL5 MTRFR TTL POLE2 PHGDH PDS5B ZNF100 ZGRF1 ZNF367 CSRP2 PCNA MRE11 RBBP4 KIF11 ERI2 RNF8 SKA2 UBA2 ZNF682 ASRGL1 BUB1 BUB3 CDC7 MCM7 ANKRD10 ANKRD44 TPD52 PRTFDC1 RACGAP1 BMAL2 ASF1B NAP1L4 FAM76B RNF168 ATAD2 DIP2C
Column: 41467_2024_54337_MOESM4_ESM.xlsx-Proliferating_cluster_2-Proliferating_Cluster_2

Paper: PMC11603134 (part 1 of 5)
